Paper: PMC4951290
Source: Rummagene, which extracts columns of genes from supplementary tables. Genes are given as human symbols even where the study used another organism, and not in the table's order.

Column: oncotarget-07-18309.nxml--Gene_Symbol
Caption: mRNA expression of six PE5 down-regulated genes (G6PD, ACACA, PHGDH, IDH2, AKR**1**)  Comparison of fold change values obtained by RT-qPCR and gene expression microarray experiments from PE5-treated cells respective to untreated cellsG6PDACACAPHGDHIDH2AKR1A1METBCL2L11
Genes (7): G6PD BCL2L11 MET PHGDH ACACA IDH2 AKR1A1
